Paper: PMC9423793
Gene lists read by software from the paper's tables and supplementary files (Rummagene). Names were converted to human gene symbols, whatever the organism studied; row order is not kept.

Column: rbccv-37-04-0501.nxml--Abbreviations_acronyms_symbols
Caption: AAAACEARBBNPBUNCADCOPDCRPDHRDMSO
Genes (6): ACE, ARCN1, BEST1, CAD, CRP, NPPB
